Source: Rummagene, which extracts columns of genes from supplementary tables. Genes are given as human symbols even where the study used another organism, and not in the table's order.

Genes (10): COMT DBH DRD1 DRD4 GABRG2 HTR2A MTHFR OPRK1 OPRM1 SLC6A3
Column: jpr-11-119.nxml--Gene
Caption: Profile algorithm test panel markersCOMTDBHDRD1ANKK1/DRD2DRD4DATGABRG2OPRK1MTHFROPRM1HTR2ARisk factors16–45 years39,43Mental health disorders1,40–42

Paper: PMC5759857
